Paper: PMC5802200
Gene lists read by software from the paper's tables and supplementary files (Rummagene). Names were converted to human gene symbols, whatever the organism studied; row order is not kept.

Column: mmr-17-03-4281.nxml--Gene
Caption: In addition, the top 30 genes with the highest BC values were listed in **Table IV**  Top 30 feature genes with the highest betweeness centrality in the protein-protein interaction networkNXF1CDK2MYCCUL5SHC1CLTCNCLWDR1PSMD2TERF2RUVBL1PRDX1PTENHDGFRUNX1T1IQCB1AKT1APEX1TSR1TUBB2AETS1PSMC5RUNX1SMAD9STAU1DBN1SNCACDKN1ASLC25A1NOS2
Genes (30): AKT1, APEX1, CDK2, CDKN1A, CLTC, CUL5, DBN1, ETS1, HDGF, IQCB1, MYC, NOS2, NUCLEOLIN, NXF1, PRDX1, PSMC5, PSMD2, PTEN, RUNX1, RUNX1T1, RUVBL1, SHC1, SLC25A1, SMAD9, SNCA, STAU1, TERF2, TSR1, TUBB2A, WDR1
